Paper: PMC11761149
Source: Rummagene, which extracts columns of genes from supplementary tables. Genes are given as human symbols even where the study used another organism, and not in the table's order.

Column: pone.0316996.s002.docx-0-Feature
Genes (8): ATP5PF F10 F2 F3 F5 F7 F8 F9
